Paper: PMC9822106 (part 9 of 178)
Source: Rummagene, which extracts columns of genes from supplementary tables. Genes are given as human symbols even where the study used another organism, and not in the table's order.

Column: pcbi.1010761.s009.xlsx-Endo_GEMs-V831
Genes (23): NR4A2, NRDE2, SLC35E1, ZNF251, ZNF385A, ZNF256, INTS8, RC3H2, TRAPPC14, KCTD12, XAB2, PDP2, DHX30, IL6ST, DAGLB, BTG1, IL7R, DUSP2, METRNL, ZBTB40, TMEM267, TOP2B, STXBP3

Column: pcbi.1010761.s009.xlsx-Endo_GEMs-V832
Genes (26): PIP4P2, TBX1, ASNSD1, ALDH5A1, FAM24B, SLC36A1, DCAF8, SDC1, CLDN7, HELZ2, C5orf63, STEAP1, HSD11B1, NABP1, RAB3GAP1, PUM1, LPAR2, HMGCS1, CCDC88B, TLE4, BTN2A1, ZRSR2, ARL17B, EGR3, PTGS1, TTPAL

Column: pcbi.1010761.s009.xlsx-Endo_GEMs-V833
Genes (23): GAS6, CBLB, RAP1GDS1, TUG1, ZBTB44, CHML, APOL1, MRNIP, CDKN2D, EPB42, KLF8, CDA, CEMIP, FADS3, RUNX1T1, NCBP3, HIPK1, RREB1, POLR2A, SNAPC4, IRGQ, ANKRD42, RHPN1

Column: pcbi.1010761.s009.xlsx-Endo_GEMs-V834
Genes (26): UGDH, STXBP2, RNF157, ZNF211, VILL, OBI1, INO80D, PIK3CD, DSC2, BMAL1, KIAA1143, H3-5, STYX, APOE, AUTS2, DPF2, CD248, ZNF549, POLR2M, TRIM41, LYRM1, PDP1, HCFC1, CCL4L2, NUFIP2, RNF146

Column: pcbi.1010761.s009.xlsx-Endo_GEMs-V835
Genes (26): GPANK1, AREL1, RAD9A, ZKSCAN2, BLTP1, ITGAX, MRNIP, STARD9, CLSTN1, MIGA2, RIPOR2, DUS2, GTPBP10, KLF11, RBL1, PPM1A, ZNF786, AVL9, CLDN10, RAB8B, POLR2A, CASC3, TRIB2, TSC1, ZNF225, ZNF267

Column: pcbi.1010761.s009.xlsx-Endo_GEMs-V836
Genes (24): ASXL2, GAPVD1, ZNF526, EFEMP1, ZNF546, TMEM204, ASS1, ZBTB43, TBK1, NOSTRIN, DGLUCY, MTMR9, USP35, PPP4R3B, MEF2A, ZNF830, ICAM1, MAGT1, TIFA, ATG13, TRIM73, OTUD3, FDCSP, SLC23A2

Column: pcbi.1010761.s009.xlsx-Endo_GEMs-V837
Genes (25): PIAS3, NPL, OTULINL, ZNF800, CDH11, MROH1, USP25, LDB2, RTN1, PPOX, ANKRD17, IKZF4, KLHL2, RAD54L2, KLHL25, ERO1A, TBC1D9, PSME4, CARMIL2, GHRL, CCDC180, ZMYND11, ZNF571, SGSM3, WWC3

Column: pcbi.1010761.s009.xlsx-Endo_GEMs-V838
Genes (25): AKT3, CDK13, CYB5R5, NCKAP5L, TUBGCP5, EP300, ZNF736, KIAA0319L, LIN37, ZC3H7A, RNF146, RFNG, NCOA6, ZNF142, PALMD, DCLRE1C, ZNF84, NPIPA1, MMD, SMC1A, SRCAP, ZNF510, BEX4, MZB1, JOSD1

Column: pcbi.1010761.s009.xlsx-Endo_GEMs-V839
Genes (26): IL33, IPMK, PSEN1, MTHFR, LCORL, CLSTN1, APOBEC3C, RUBCN, PRSS8, OTULIN, SLC25A44, KIAA0232, PDK4, CPNE2, RNF111, INSR, SGF29, PHC3, PPP1R3B, TNFAIP2, PACS1, MT1M, ZBTB49, KCNG1, H2AX, IL12RB1

Column: pcbi.1010761.s009.xlsx-Endo_GEMs-V840
Genes (24): P4HA1, RHOB, KRABD2, ABCA7, USP24, FKRP, KDM4C, TMLHE, CTSK, EXOSC6, VPS50, MINDY2, JMJD6, NDOR1, ZHX2, TP53I11, MGA, NPIPB5, FBXO42, SEMA4F, TCP11L2, S100A2, FHIP1B, FBLN7

Column: pcbi.1010761.s009.xlsx-Endo_GEMs-V841
Genes (26): IFIT2, NADK, UBN2, USP18, CKB, YOD1, CRIM1, USP38, ZNF646, MAN2C1, MFHAS1, CPNE7, TAOK2, MKNK2, CCDC57, RNF122, INTS6L, ZNF275, EMP2, LATS1, RIPK3, EMILIN2, KLHL17, PHKA2, PRPS1, PIGB

Column: pcbi.1010761.s009.xlsx-Endo_GEMs-V842
Genes (28): SOCS1, PRRC2A, GCH1, TSHZ1, LAIR1, BRD10, PDLIM4, SERPINI1, ZC3H7A, AKR1C2, SLX1A, SLC25A38, CD300C, ABRAXAS1, PRPS1, NBPF15, NEK7, SULF1, CYP3A5, LGALS8, ARHGEF9, TTLL3, ST6GAL1, RNF19B, CISH, SCAF4, SAA2, CA11

Column: pcbi.1010761.s009.xlsx-Endo_GEMs-V843
Genes (24): POLR2J2, KLHDC4, FYRD1, DENND2C, PRKAR2A, HACE1, NBN, D2HGDH, TFPI, ANKRD42, RUNDC1, BEND7, MED29, SLC43A1, FAM174B, PLPP1, LRCOL1, ADAM17, TMEM181, MACIR, TCEANC, UBXN2B, RANBP2, GSE1

Column: pcbi.1010761.s009.xlsx-Endo_GEMs-V844
Genes (28): PLXDC1, NMUR1, SLC25A53, TRIP12, AXIN1, MSC, JADE1, SACM1L, VPS39, NPTN, FRMD8, ALKBH6, TRIM58, BTAF1, NBPF19, CPEB4, SUZ12, MAPK14, RBM34, SMG5, CXCL1, USP47, KRT8, OAS3, NKG7, NDRG1, SLC38A10, NOD2

Column: pcbi.1010761.s009.xlsx-Endo_GEMs-V845
Genes (25): TRMO, NAGA, AKR1C2, MMRN1, ASPHD2, KRT6C, GALNT10, COQ7, CMTR1, ZNF394, LYPD3, DOP1B, LCOR, UBE2G2, PRKCD, STRN3, BAG5, PUM2, ZNF577, C18orf32, SP140L, CXCL2, ZNF845, TIGD7, STX3

Column: pcbi.1010761.s009.xlsx-Endo_GEMs-V846
Genes (27): SOX9, TRMT2B, RB1, TECPR1, EPM2AIP1, KMT2B, CDK19, PDPK1, HBA2, RABEP2, THEM4, RBM26, RAB33A, PLEKHA1, PLA2G6, TBC1D20, GSTM3, USP6, INKA2, RGS2, GNG4, CYB5D2, CATSPER2, RAD51B, TAPT1, PCNX1, YBEY

Column: pcbi.1010761.s009.xlsx-Endo_GEMs-V847
Genes (26): USP36, SAMD10, LRIG1, RAF1, HBA1, AXIN1, APOOL, DKK3, NLRC3, PCNA, ENPP4, FBXL4, RANBP10, CRACR2A, CD160, TAOK2, SIPA1L3, KANSL1, MXD1, TRIM66, LCORL, PIGA, STAT6, PCSK5, MAP2K6, CYP1B1

Column: pcbi.1010761.s009.xlsx-Endo_GEMs-V848
Genes (26): TAPT1, RNPC3, UTY, ZNF561, SIPA1L3, LYPD3, ZNF410, TUBGCP4, SOCS1, CPLX1, ATG16L1, HGSNAT, TBC1D20, FOSL2, NOCT, FHOD1, RHOT1, ZNF43, MRPL53, SLC40A1, SEC31B, ATF1, BAMBI, ZNF384, LMTK2, ZFYVE26

Column: pcbi.1010761.s009.xlsx-Endo_GEMs-V849
Genes (26): ARFGEF1, CEACAM21, DICER1, SYNGR1, TIPE1, MR1, UVRAG, RPRD2, CYP3A5, GMFB, CHORDC1, SCN1B, PSMA6, CRTC1, PDIK1L, CDYL2, RNF144B, ANKS1B, TENT2, SYTL3, CXCL13, SLC16A4, UBE4A, KIF3A, SFR1, RREB1

Column: pcbi.1010761.s009.xlsx-Endo_GEMs-V850
Genes (23): ASTE1, WDR11, ITGB4, ZC3H6, ZNF487, ABCA1, C1orf56, ZNF638, HES4, LIX1L, SLC17A5, KBTBD3, ZNF510, SCAF4, TIFA, NBPF14, SCGB3A1, TYMS, NVL, OAS1, SESN2, DPEP2, BCLAF3

Column: pcbi.1010761.s009.xlsx-Endo_GEMs-V851
Genes (24): SLC71A2, ZNF84, DKK1, BOLA2B, ZNF182, DGCR6, ACYP2, TBC1D25, CENPT, KCTD13, SLC18B1, EGLN3, TCF7, LRRC69, C1orf162, CYB5D1, POLR2M, SYCE1L, AKT2, USP33, ZNF506, KLK10, RARA, CUX1

Column: pcbi.1010761.s009.xlsx-Endo_GEMs-V852
Genes (27): TUT7, TNFRSF10A, RNF144B, LMO7, RFX7, BOLA2B, ARID1B, SLC35A1, H2AC6, GOLGA4, LDLRAD4, ACSL6, RIC8B, PRKAR2A, EPM2AIP1, GIMAP6, PTPRN2, ZNF549, PKN2, DSE, FBXW7, DRC8, UCHL1, GNL3L, PIGM, TMEM116, EXOC6

Column: pcbi.1010761.s009.xlsx-Endo_GEMs-V853
Genes (28): CRACR2A, FAM53C, APBB1, IRAG1, CLMN, TUBGCP6, MCM3, ZNF569, TTC33, RSKR, CCDC186, MAP3K3, SPHK1, ST3GAL5, MICAL3, DHX57, ETV7, PLEKHA1, EIF5A2, PRRC2A, PIP4P2, ST3GAL6, LRG1, POGZ, ZNF628, BLM, CD74, SLC43A1

Column: pcbi.1010761.s009.xlsx-Endo_GEMs-V854
Genes (26): CLDN14, MME, RALGAPB, SLMAP, ZNF564, DAPK1, SDR39U1, KLHL6, NLRC5, PPP1R12C, SLCO2B1, SLC45A3, SYP, LRFN1, MSRB1, NINJ2, CITED2, TEPSIN, KIAA0513, TMEM120A, KBTBD7, TMX3, FAM13C, NEXN, ACBD4, DDX51

Column: pcbi.1010761.s009.xlsx-Endo_GEMs-V855
Genes (25): PHTF1, ZNF224, TSC22D2, RGS5, TOP3A, DIRAS3, ZNF451, F2RL3, GNG7, KDM2A, UBA7, COL6A3, ASB8, ECHDC2, ATP9B, FADS3, ZNF785, MDM4, GDF11, SLC51A, CARS2, HS3ST3B1, ITPR1, CYTL1, RUNX1T1

Column: pcbi.1010761.s009.xlsx-Endo_GEMs-V856
Genes (25): PRRC2A, PIGG, SPSB2, NFAT5, ZNF254, PDK4, MLYCD, ACAA2, GSK3B, STAMBPL1, SATB1, C1orf174, PUM1, ZNF160, COQ7, GPD1L, DENND2C, HNRNPUL2, GALK2, ATP10A, COL5A3, ETV6, RAB21, LTO1, SF3B3

Column: pcbi.1010761.s009.xlsx-Endo_GEMs-V857
Genes (22): GMPR, CSF2RA, USP9Y, UBXN7, ZNF708, MCTP1, GMCL1, SLFN11, TRMT13, PXK, GPS2, KRT5, CNOT4, MCM3, GCLM, AKTIP, CXCL9, TOPORS, FBRSL1, ZBTB26, POLR1F, FBXO21

Column: pcbi.1010761.s009.xlsx-Endo_GEMs-V858
Genes (24): SLPI, CCND2, PLEKHN1, FAM117B, VPS52, FES, PRR12, ARHGAP35, MAP1LC3B2, SWT1, ZNF554, SYNE3, PURB, SPHK2, CAMK2D, LRRC8B, ZNF589, TRIB1, RHOBTB3, TUBB4B, RALGAPA2, PCID2, DDIT4, HDDC3

Column: pcbi.1010761.s009.xlsx-Endo_GEMs-V859
Genes (25): MAN2A2, S1PR1, TAOK2, RPRD2, SFSWAP, RBM26, FAM221A, MIEF1, ZNG1E, ANKRD42, FBXL20, CLK2, SYS1, COG3, MILR1, RAB8B, MINDY2, IRAK3, ERMP1, AQP1, DDX51, XIAP, MED26, NHSL2, FBXW11

Column: pcbi.1010761.s009.xlsx-Endo_GEMs-V860
Genes (25): CSNK2A2, KLHL2, IGF2, NFKB1, CDKAL1, ZNF142, TGM1, CTDP1, MBOAT1, HGSNAT, ZNF335, DIAPH2, ZC2HC1C, PLCE1, MSL2, ZBTB44, CYP4V2, ZNF77, GOLM2, IFRD1, ZNF487, MYLIP, INTS8, SYMPK, PARP12

Column: pcbi.1010761.s009.xlsx-Endo_GEMs-V861
Genes (25): FCRL6, CPLX1, SLC9A8, RFNG, MFAP2, FBXL4, COQ10A, ZNF43, NPIPB5, TSC22D2, BICRAL, AMT, ZNF253, MSRB1, PYGL, IDNK, EPCIP, NDST2, CUL4A, RIN2, PRR5L, CERK, NECTIN2, STX17, HRH2

Column: pcbi.1010761.s009.xlsx-Endo_GEMs-V862
Genes (25): ARSG, KLHL9, CCDC174, FBF1, TMEM45A, MT1X, SGSM1, FBXO11, ZNF770, DCAF8, SERAC1, LIPT1, CENPL, EIF3C, MED29, PECR, SPRR2E, ATG2A, SLC6A16, ZHX2, PLTP, HIPK2, TPCN2, SGK1, CA2

Column: pcbi.1010761.s009.xlsx-Endo_GEMs-V863
Genes (29): C12orf60, METTL16, TRIM41, PLOD2, STAM, CSF3, CNPPD1, MAP3K7, TNFAIP6, IFI44L, ZNF611, PPP3CB, PDE9A, HBA2, BACH1, ZNF764, KLHL36, PHC2, PBX3, GPM6B, ZNF148, ZNF248, CALHM2, UBE2W, STXBP3, PHF2, MRPL1, CCL20, ZNF738

Column: pcbi.1010761.s009.xlsx-Endo_GEMs-V864
Genes (22): MGA, ZNF394, ANKRD13A, ZNF320, ARHGEF9, ATXN1L, ARL8B, TSPAN2, CASD1, NCALD, DNAJC27, NRIP1, LASP1NB, EED, CEP85L, MTMR6, CAVIN2, EXOC8, RFNG, ZNF615, AFF1, ZNF836

Column: pcbi.1010761.s009.xlsx-Endo_GEMs-V865
Genes (26): PDK3, ECHDC2, CSF2RA, FAIM2, CDKN1C, CLSTN3, MAPRE2, SPNS3, SLC2A1, ITPR1, UPP1, RAB30, ACER3, FAXDC2, ATMIN, KMT5B, ZFP90, ZHX2, TBL1X, MPPE1, DGCR8, TAF1, SHTN1, FSAF1, SLC5A3, MYOM2

Column: pcbi.1010761.s009.xlsx-Endo_GEMs-V866
Genes (24): FBXO9, PABIR2, FBXL5, SLC25A20, SCLT1, SQLE, ATF5, KIR2DL1, SETX, NLRP1, SMG5, MBOAT1, HPGD, LIF, DUOX1, R3HDM1, USP28, PASK, ACAD8, CALHM6, TRAPPC10, TAF8, SYNJ1, ZNF582

Column: pcbi.1010761.s009.xlsx-Endo_GEMs-V867
Genes (28): MSL1, APOE, AVL9, CLCN6, POLM, FCGR3A, MYL5, NADSYN1, RXRB, DENND4A, BASP1, NHLRC4, SCAMP1, TBCD, NPRL3, ZNF551, TMEM244, PDZK1IP1, ZBTB22, NF1, CD52, CCDC186, GMEB1, PRH1, MKLN1, ABCC1, HTRA3, CDC14A

Column: pcbi.1010761.s009.xlsx-Endo_GEMs-V868
Genes (27): MT1G, PHKG1, ISG20, MKNK2, ZNF264, CYGB, INPP4B, RBM41, DDIT3, KAT6A, TAF1C, FAM193B, AMFR, RHPN1, ZBED5, MED15, C3AR1, SYT15, CDK11B, DAAM1, CRY1, ZCCHC18, CMTM8, PUS10, GRIPAP1, BLTP2, RERE

Column: pcbi.1010761.s009.xlsx-Endo_GEMs-V869
Genes (24): FRMD4B, TRIM33, WDR76, U2AF1, RANBP6, TDRD7, TMEM65, FOXO1, AQP9, TMEM135, RASSF3, ATP13A3, VHL, TRAF3, LRRC27, GMEB2, TNIP3, KLF11, SAT1, BOD1L1, DMAC2L, THBS4, NRF1, TRMT6

Column: pcbi.1010761.s009.xlsx-Endo_GEMs-V870
Genes (25): NAP1L3, MT1X, ABHD14A, SRBD1, LDLRAP1, SPEN, KLF16, AP5M1, RGS5, UVRAG, YY1AP1, ESYT2, PURB, ST6GALNAC3, CBX4, ZNF707, JAZF1, FES, TFRC, USP51, IL2RA, KIR2DL3, ERN1, PNPLA6, SLF2

Column: pcbi.1010761.s009.xlsx-Endo_GEMs-V871
Genes (28): YLPM1, CA2, USP19, DPYD, ZNF821, DIDO1, ZNF439, RHBDF2, OXSR1, CARF, ZNF234, ZNF773, HERC1, PLK2, ZNF394, CIDEB, CCNT1, SLC25A53, ZNF431, FEM1A, ULK1, VPS13C, TRIB3, RHOQ, MPRIP, IGSF8, ZNF790, MAPRE2

Column: pcbi.1010761.s009.xlsx-Endo_GEMs-V872
Genes (27): SKIC3, UBLCP1, METTL16, HERC3, GZF1, FILIP1L, PNPLA8, NADK, EPB41, CLDN4, CFAP410, BOD1L1, ICE2, NSUN5, SNAPC4, ACCS, ABAT, ZSWIM1, CPAMD8, TTC33, FBXO9, UBR2, ARHGAP25, KRT7, TFE3, DCAF15, USP4

Column: pcbi.1010761.s009.xlsx-Endo_GEMs-V873
Genes (22): TLE3, WDFY2, ARMC7, H4C8, AXL, CENPB, RIC3, HNRNPLL, MTMR9, KRT14, MMP3, RNF157, MED16, CPPED1, ERMP1, CENPW, USP20, TRMO, VIRMA, ADIRF, C2orf68, FOSL2

Column: pcbi.1010761.s009.xlsx-Endo_GEMs-V874
Genes (23): JMY, TP53INP2, CLMN, SULT1A3, AKAP11, NFATC1, ZNF875, SGK3, UPF3B, ZNF606, LIMD1, SPNS2, TCN2, ZC3H12A, MAGIX, STIM2, ATP1B1, PRKACA, TAOK2, ZNF785, PIK3CB, EML2, SHPRH

Column: pcbi.1010761.s009.xlsx-Endo_GEMs-V875
Genes (26): MAP3K3, GDAP2, ST8SIA4, RNF169, SNAPC4, ENHO, H4C5, ZSWIM8, USP22, ITGA9, TMUB2, HGF, POC5, STAG1, SFRP2, KCNK5, ESF1, ZNF16, XPC, SETD5, C19orf47, TMEM60, ZNF808, STXBP6, SUSD1, CDADC1

Column: pcbi.1010761.s009.xlsx-Endo_GEMs-V876
Genes (20): ZNF512, SBF1, NTS, ZNF134, TENT4A, TPM2, STX16, P4HA2, KRABD5, MZF1, NPHP3, SPMIP4, ZNF83, CHD8, SEMA6A, INPP5K, CCNK, ZNFX1, SFSWAP, SNCG

Column: pcbi.1010761.s009.xlsx-Endo_GEMs-V877
Genes (24): ZNF350, NECAP1, TRIM13, MAPK14, ZFC3H1, DYRK2, PBX3, HMGCS1, NPIPB5, SAMSN1, MTO1, CSF2, ENTPD4, EIF4E3, RC3H1, WIPF2, TTC7A, ADTRP, IGFBP5, SFT2D2, GNPAT, ZNF831, FLOT2, SEC24A

Column: pcbi.1010761.s009.xlsx-Endo_GEMs-V878
Genes (25): POMC, THAP12, KIFC2, ZNF582, PCNA, CD4, SLC35E1, DAPK1, ITPK1, TRAPPC5, TATDN2, MAGT1, NAF1, GNS, GALNT6, HSDL1, CIDEB, XIAP, TUT1, TMEM33, LRCH3, PNPLA6, USP32, KCTD7, SETD7

Column: pcbi.1010761.s009.xlsx-Endo_GEMs-V879
Genes (28): DOP1A, PHF2, ZNF688, CTBP2, NMUR1, KLRF1, ZNF256, POLR2A, DGAT2, CCN2, KBTBD7, RNF122, LRRC27, INPP5F, DIABLO, SMOX, MAFK, SETDB2, CC2D1A, GTF2H2C, ADAMTS10, SOCS2, KCNK6, KAT7, CDKN3, LRRC58, TMEM63A, HTRA1

Column: pcbi.1010761.s009.xlsx-Endo_GEMs-V880
Genes (25): KLRG1, ZCCHC10, APOBEC3C, VNN2, MAFB, ABCA5, DENND4A, CCRL2, REV3L, GBA2, SNAPC1, FOXJ2, SMAD1, PIK3R3, GCLC, CLDN4, RNF41, H2BC11, GLE1, TFDP2, SPN, TOP3B, RPL23A, ZNF211, OTOA

Column: pcbi.1010761.s009.xlsx-Endo_GEMs-V881
Genes (29): TRABD2A, ZNF566, PIK3CG, CD14, KLC1, JAG1, ZNF684, DHX40, IP6K1, PRMT7, ZNF385D, KCNK6, TIPE1, TBC1D15, IRF8, SPNS3, NEDD9, NBPF3, DENND4C, MAP3K7CL, ZNF526, HDAC4, ZNF611, EPB42, DUSP22, IER5, USP51, CENPM, MGLL

Column: pcbi.1010761.s009.xlsx-Endo_GEMs-V882
Genes (21): CCL5, TNFRSF18, SLC35A1, CPSF7, CUL9, PPP1R3B, TRAPPC11, CD1E, SYNGAP1, ARRDC3, LAMP5, TMEM158, YJEFN3, ATM, KIAA0586, NFE2L3, SSBP3, CDKN3, FMNL3, ZNF44, CA11

Column: pcbi.1010761.s009.xlsx-Endo_GEMs-V883
Genes (28): TRPV2, RBM48, FMNL3, ZNF865, SAXO6, THADA, CXCL14, CA11, KLK10, RANBP2, ENDOV, S1PR2, SHLD1, TENT5C, CCND2, NAA40, WDFY3, MEX3C, PDGFRA, DCP1B, MAML1, SEC24D, WDR54, ZNF155, MRI1, CCNG2, SMARCC2, USF3

Column: pcbi.1010761.s009.xlsx-Endo_GEMs-V884
Genes (27): MED14, ATM, DHX58, ZNF559, MED13, APOE, MYBL2, MUC1, SLC6A6, H1-0, HEXIM1, POLR3A, NCF4, B3GNT2, RNF170, TBC1D31, SLC38A9, MICB, PGPEP1, ZNF701, TDRD9, ALG11, WAPL, KIN, LPIN2, RANBP9, SYP

Column: pcbi.1010761.s009.xlsx-Endo_GEMs-V885
Genes (24): BTN3A1, MYEF2, LRRC8D, ZSCAN25, TRAPPC8, H3-5, S100A14, IKBKE, GZMB, PANK3, BCL3, ANKHD1, CSGALNACT1, CYYR1, OXNAD1, EHMT1, ZNF654, BROX, IER5, CCL7, INTS15, SLC5A3, PRR5, TPRN

Column: pcbi.1010761.s009.xlsx-Endo_GEMs-V886
Genes (26): FBXL17, TAPBPL, BTK, ZSCAN25, CEPT1, CCR10, L3MBTL3, MADD, IRF8, CIITA, FHOD1, ARL17B, ARRDC4, SYNM, PPP2R5A, AP4E1, IER5L, SAMTOR, TMEM120B, HYPK, BCDIN3D, VPS39, ATP6V1B2, C20orf204, ZNF570, FCF1

Column: pcbi.1010761.s009.xlsx-Endo_GEMs-V887
Genes (23): HOXD9, ARID1B, AP1AR, ENDOV, RASSF4, HERC5, SYNE3, CDC42EP4, FAR2, FHIT, DIAPH2, ARIH2, CATSPERG, NFKBID, EGLN3, TMED5, MGST1, CD300C, ZNF324, ME2, CDKN2D, ZNF510, NABP1

Column: pcbi.1010761.s009.xlsx-Endo_GEMs-V888
Genes (24): ZNF606, NUP153, VPS50, WARS1, DEFB1, WHRN, C2, YLPM1, TNRC18, RHOU, IFIT3, SLMAP, BLOC1S6, HSPG2, CXCL9, BCL6, KLHL20, ARHGAP27, SNX10, ZNF397, PDGFA, NFKBIB, FOXJ2, TIMP3

Column: pcbi.1010761.s009.xlsx-Endo_GEMs-V889
Genes (24): PCSK5, ZNF468, WDR73, TRPM2, CENPT, TSGA10, GNLY, ZNF467, EPB41L3, IGSF22, TMEM87B, ZNF10, XPNPEP3, CXCL8, NUP50, KPNA5, AKT2, GLIPR2, CBR4, DCAKD, CASC3, SLC9A8, SLC36A1, GOLGA7B

Column: pcbi.1010761.s009.xlsx-Endo_GEMs-V890
Genes (22): CARNMT1, LOXL1, MEI1, CDHR3, RAD51B, CSAD, HACE1, MPHOSPH9, MTMR9, NBAS, ACYP2, CALCRL, PELI2, DHRS1, GPR68, AKR1C2, SCAMP4, MAN1C1, ZBTB44, PHACTR1, RNF146, SUCO

Column: pcbi.1010761.s009.xlsx-Endo_GEMs-V891
Genes (25): SERPINB8, ZNF292, PIGG, AGL, FAXDC2, ZNF277, TNFRSF1B, ARID1A, FEM1B, CASC3, PCNA, TTF1, SLC25A35, UBASH3B, ST6GALNAC3, POC1B, CHCHD6, TMEM41B, PTAR1, MAVS, ARSG, ITGA4, ZNF254, ZMIZ1, HEY1

Column: pcbi.1010761.s009.xlsx-Endo_GEMs-V892
Genes (26): ZNF182, SAMD8, WWP2, GRIPAP1, EXTL3, EFR3A, ACBD4, MED29, ITFG2, MAN2B2, KDM4B, UBE2W, FAR2, FLVCR2, ZNFX1, SS18L1, AEBP2, SAMD9L, HIPK1, DDX60, TRIM23, ZC3H10, PDE4DIP, JDP2, ULK2, MYEF2

Column: pcbi.1010761.s009.xlsx-Endo_GEMs-V893
Genes (22): MMP19, C6orf136, SHLD1, COLEC12, ARRDC3, BAG5, MED15, C2orf76, PPP1R35, EPB41, DMXL2, ZCWPW1, IL24, MLKL, EID2B, MCM5, AKAP7, VWA1, SEC24C, EIF3C, PDP1, CCL2

Column: pcbi.1010761.s009.xlsx-Endo_GEMs-V894
Genes (26): LACTB, CUX1, SYMPK, GNL3L, RASD1, CKLF, OXR1, TRIM8, SIK3, KDM5D, PARP10, TINAGL1, GRK5, PHLDA2, NPEPPS, MATN3, ZMYND11, L1TD1, ABAT, NBPF11, ZNF540, CCDC180, NCF1, MEPCE, SGF29, HERC2

Column: pcbi.1010761.s009.xlsx-Endo_GEMs-V895
Genes (24): SOCS7, PLBD1, USPL1, SLFN13, KIAA1328, CEP162, IST1, GPCPD1, RIC3, SNX29, CTSW, FRMD8, CARS2, OSTM1, PPP1R14B, LIMD1, BRD10, METTL18, RUBCN, SNX9, CHST15, TAF4, MXI1, SHISAL2A

Column: pcbi.1010761.s009.xlsx-Endo_GEMs-V896
Genes (24): ZNF324, RBL1, MAN2A2, STS, GTPBP10, PTAR1, TRAF5, SSTR3, PI4KA, DUSP2, FUCA1, MGLL, RFX3, INTS3, SLC2A13, TIRAP, BCL9L, USE1, KRT6A, PHC2, RAB31, MBD6, ATG13, NUP50

Column: pcbi.1010761.s009.xlsx-Endo_GEMs-V897
Genes (27): SESN1, SCX, IER5, LEMD3, CMTM4, IFT38, BRD10, SMG6, CCL23, PRKACA, ADPRH, PIAS2, KLHL17, SPARCL1, LST1, SMC1A, ZNF862, ZNF267, RUBCN, GOLGB1, PHF7, BAG5, TSLIG2, MIEF1, DUSP22, XPNPEP3, FBXW4

Column: pcbi.1010761.s009.xlsx-Endo_GEMs-V898
Genes (25): TRUB1, SNX9, TMEM116, PHLPP2, IRAK4, CLK2, HEATR1, CHML, USP21, RASSF3, NCALD, CHD7, SFXN3, HRH2, DNASE1L3, FBRS, ACAP3, CMTR1, STAU2, USP49, OSTM1, GNGT2, ENTPD4, NAB1, ZNF506

Column: pcbi.1010761.s009.xlsx-Endo_GEMs-V899
Genes (28): BLTP2, TNRC6A, TPP2, ZNF394, RPGR, PFKFB4, GLIPR2, TMEM191B, LIN7A, SF3A2, LCAT, ZNF688, ABR, ZNF839, SENP7, ZDHHC21, MLLT6, TMEM200A, CEP120, PMAIP1, TULP4, CSNK1G3, JUP, LIG4, PHLPP2, ELMOD3, PLXNA3, ZNF441

Column: pcbi.1010761.s009.xlsx-Endo_GEMs-V900
Genes (24): KIZ, KDM1B, USF1, CGRRF1, MMP10, CCDC71L, NR5A2, JAG1, TRAF3, SP4, CTSB, KLHL3, TMEM88, EPCIP, ELMOD3, LRRN3, MAPK14, LBH, LMTK1, AP5B1, C15orf40, IFIT1, SWAP70, HOXD8

Column: pcbi.1010761.s009.xlsx-Endo_GEMs-V901
Genes (24): PDP2, SLC25A37, ATP9B, ABCC1, ZNF577, RDH13, PARP12, TGFBR1, CAMK2G, JAG2, CUTC, C2CD2L, CCDC28A, FHIP2B, ACCS, GEMIN7, LIF, TRIM73, P2RX5, PWWP2A, FBXO11, SGK3, IL23A, RIC1

Column: pcbi.1010761.s009.xlsx-Endo_GEMs-V902
Genes (27): CCDC88A, RUNX1, AP5Z1, GCC1, ECM2, PTGR3, SORBS2, H6PD, RND3, IRAK2, AP3M1, ZNF707, NUMA1, ZNF549, HERC1, CWC25, ZNF518B, CCL13, DHX57, SLCO2B1, PPP4R3B, THAP5, KRT86, RAI14, AGAP6, KIN, SEC16A

Column: pcbi.1010761.s009.xlsx-Endo_GEMs-V903
Genes (26): MAP3K1, PATL2, DYNLT2, KRT19, SLC38A7, TSHZ3, IL6R, OTUD7B, ASXL2, MMP11, KLF7, KLHL21, NCK2, ARRDC4, CYP2R1, XYLT1, RNF24, PPP2R2B, PRDM15, TMEM144, PDE4D, ZNF319, CNST, HNRNPLL, IL7R, GAS1

Column: pcbi.1010761.s009.xlsx-Endo_GEMs-V904
Genes (25): LRRC25, HERC2, CSGALNACT2, FBF1, USP4, TNFRSF10D, KCNMA1, CR1, FBXO21, AZI2, POGZ, DNASE1L3, CTBS, ABCB7, CTBP1, CYP3A5, YY1AP1, DERL3, STRN4, EPG5, TPRN, MYO1F, CTLA4, GDF15, DUSP2

Column: pcbi.1010761.s009.xlsx-Endo_GEMs-V905
Genes (28): PARP10, INAFM1, RAB33A, ZNF33A, ARMCX3, ZNF345, ALDH5A1, COP1, ARHGEF2, BCDIN3D, HERC3, TPCN2, ZNF101, SMCR8, LCN2, MNT, LEF1, SECTM1, TMCC1, TMED5, DCAF5, RFTN1, ZNF687, FOXP4, NECTIN4, ANO6, RBM48, WHRN

Column: pcbi.1010761.s009.xlsx-Endo_GEMs-V906
Genes (24): CST7, IREB2, LIF, KPNA6, PCNX4, KLK8, ZNF227, CNOT6, THEM4, ZNF577, FBXO48, INPP4B, SERPINE2, ZNF528, ZNF419, ANKZF1, LEPR, ADPRM, KIAA0040, SMIM8, SCRN2, TRIM33, GNS, ZNF829

Column: pcbi.1010761.s009.xlsx-Endo_GEMs-V907
Genes (23): ATXN2L, ITGB4, FBXL4, METTL8, CARNMT1, ADAM12, PIM2, HCK, PI4KA, TM7SF2, SYNC, SYMPK, LRRC15, NUP50, SKIC3, CCDC57, RGS18, DPP8, SGMS2, THAP2, TAB2, DLG4, ARPIN

Column: pcbi.1010761.s009.xlsx-Endo_GEMs-V908
Genes (25): RPS6KA3, DNAJA4, ETS2, PCNX4, KDR, HSD17B7, XIAP, ESCO1, FHIP2A, RAB20, GON4L, AREG, ACAT1, ARAP3, KMT2C, NRF1, PDE7A, TCEANC, DYNC1LI2, ATP6V0A2, DCAKD, SLC1A7, CATSPER2, TAF4, RBM12

Column: pcbi.1010761.s009.xlsx-Endo_GEMs-V909
Genes (26): CD79A, XRN1, TMSB15B, CPQ, RPTOR, GLT1D1, PCIF1, ZNF383, SLC7A7, XPC, ZNF721, RANBP2, IQSEC1, ZNF414, CARF, DIP2B, PPP3CB, CPNE8, RNF141, KRT6B, PRKCB, SLC38A9, CSF2RA, DPF2, AXIN1, STMN3

Column: pcbi.1010761.s009.xlsx-Endo_GEMs-V910
Genes (25): GAS7, KLHDC7B, PHF3, PRICKLE4, TMEM60, ARHGAP26, USP9X, SEC23A, CCDC57, NR1D2, MEMO1, GADD45G, PDLIM3, ZNF487, RAD9A, TUBD1, FGFBP1, FBLN7, LSR, DBF4, CDH23, CDK5R1, NAF1, DTX3L, GPX3

Column: pcbi.1010761.s009.xlsx-Endo_GEMs-V911
Genes (25): EPM2AIP1, PLXNA3, CEP170, PUS10, STX1A, DIS3, MTMR4, ZNF524, TBK1, EED, CAPN12, TTC21A, AP1G1, STAG1, BTAF1, TOP3A, ADPRM, TDP1, ADM, ZCCHC18, RANGRF, ZNF780B, GABPB2, EPB41, KIDINS220

Column: pcbi.1010761.s009.xlsx-Endo_GEMs-V912
Genes (24): SERINC5, TRIM52, GRAMD1B, SDR39U1, SAMD1, GPS2, RIMKLB, SEC23IP, ALG6, SHTN1, AMFR, SNRK, RAB30, SNAPC1, ICA1L, LTF, DGCR6, YTHDF3, TRMO, CCDC142, XAB2, MBD2, MUC1, TUBGCP2

Column: pcbi.1010761.s009.xlsx-Endo_GEMs-V913
Genes (26): RUNX1, FSAF1, B3GALT4, TSLIG3B, TRIM4, RNF170, RAB33A, GMPR, ASPSCR1, SMC1A, CBX7, MED17, XPO6, FBRSL1, CR1, VPS9D1, TRUB1, ST3GAL6, ZNF276, RNPC3, OSGEPL1, SSH1, FNDC3A, GNB4, DRC12, FAM110A

Column: pcbi.1010761.s009.xlsx-Endo_GEMs-V914
Genes (27): IL6, SIRPB2, CLN8, MLLT3, BMF, HSD17B7, HACE1, JCHAIN, RBM34, ZNF891, ANKAR, RPA4, HIPK3, TMEM33, IGIP, KBTBD2, GLCCI1, TRABD2A, CCRL2, NEMP2, UNC119, CD40, ALKBH6, SSBP3, PELI3, RASA1, GARRE1

Column: pcbi.1010761.s009.xlsx-Endo_GEMs-V915
Genes (24): NIPAL3, ICA1, TET3, SCAF4, MAP3K12, FKBP15, SYNGAP1, GGA2, USP7, CLK2, ZNF689, AFF3, GFOD1, ZNF792, KRT19, PTCH1, RABGEF1, MME, MAP3K3, SLC12A6, GLYR1, CSGALNACT2, ID2, CCDC146

Column: pcbi.1010761.s009.xlsx-Endo_GEMs-V916
Genes (27): PNPT1, KLRF1, SENP1, RHOBTB3, SPG11, ARID3A, GABARAPL1, ANAPC1, BCL3, PEX39, ZCCHC24, TRAPPC9, POLR3E, SOAT1, IL13RA2, DNAJA4, PPP1R3F, RCBTB2, OXR1, CCAR2, RMDN2, CLDN15, SLC9A8, MOB1B, R3HDM2, YY2, ZCCHC10

Column: pcbi.1010761.s009.xlsx-Endo_GEMs-V917
Genes (25): PREX1, SHLD2, STK11, USP9X, DUSP5, LZTR1, CEP57, IL11, SERPINA1, BTBD7, CCDC18, GGT1, FKRP, MAGT1, NRG1, CNOT4, YPEL1, SMAD1, PHF6, SAMD9, FAABTP, TFPI2, ATF7IP, APOLD1, PCSK5

Column: pcbi.1010761.s009.xlsx-Endo_GEMs-V918
Genes (25): ACOT7, ZNF587, FEM1A, DSTYK, TBC1D2B, GBP1, FAABTP, ZC3H8, FBXO44, AHI1, SNX27, WDR7, MAN2A2, OTUD7A, KSR1, RAB33B, NUP58, TNFRSF25, RFESD, SENP7, SLC35A1, RELL2, AQP3, PIK3C2A, TBC1D5

Column: pcbi.1010761.s009.xlsx-Endo_GEMs-V919
Genes (25): FGD4, ZFAT, MYD88, PTPRJ, ABTB3, SNIP1, CPT1A, KYAT1, MT1E, ZDHHC18, COL6A3, GATAD1, ZNF708, ZNF440, ASPSCR1, ZBTB39, NFE2L3, NEIL1, GDAP2, GDPD5, FAM78A, SLC10A7, ENHO, RIF1, ELL2

Column: pcbi.1010761.s009.xlsx-Endo_GEMs-V920
Genes (24): STYX, RNF113A, LAMC2, STRN, ARHGEF2, AGFG1, KMT2D, CD83, WIPF3, ESYT2, SCGB3A1, TSHZ2, RAD17, MMP12, BAHD1, CNBD2, C6orf47, HENMT1, PLEKHN1, TUBA1C, LENG1, IQSEC1, DGCR8, XPO1

Column: pcbi.1010761.s009.xlsx-Endo_GEMs-V921
Genes (26): CERK, ARHGEF11, SLC17A5, HDAC10, DSTYK, FABP3, FAM117B, CHMP7, FGL2, TYW5, MBTD1, BCL2L1, APBB1, IKBKB, ZNF316, PEAR1, CCDC28A, ANKRD44, CCDC136, LRRC28, CAPN12, MCM7, KLF16, PDGFRA, SLC36A1, ZSWIM6

Column: pcbi.1010761.s009.xlsx-Endo_GEMs-V922
Genes (28): CHD1L, INO80D, WDR27, PPP6R3, FEM1A, ADAMTS10, SEL1L3, ZNF41, MT1F, KDM7A, LIMA1, NBPF12, ZFAND4, CD300E, COL1A1, CLN8, TBC1D31, ABCA2, CYRIA, VPS39, MAN1A1, CLEC16A, SPARCL1, TMSB15B, ARHGAP11B, FMO5, NOTCH2, CCL20

Column: pcbi.1010761.s009.xlsx-Endo_GEMs-V923
Genes (25): TAPT1, WFDC1, TMEM158, NEK7, SACM1L, HUS1, TDRD9, MIDEAS, APOE, OPA1, KDM4C, CCL2, ITFG2, SHROOM1, SPATA20, DCAF16, ZNF550, ZCCHC10, SLC39A10, PALM, TSC2, NFATC2, PHC2, ENTPD4, ARMH3

Column: pcbi.1010761.s009.xlsx-Endo_GEMs-V924
Genes (24): SMPDL3A, GOLGA4, ZNF184, NIBAN2, GCC1, TNNC1, ZNF280D, ANKRD13A, EGR3, OGT, BAZ2B, SLC39A8, RGS3, AKAP7, ADPRM, ACOT4, SCN1B, MNT, CAPS, GALNT2, NIN, LRIF1, CLIC5, DOCK9

Column: pcbi.1010761.s009.xlsx-Endo_GEMs-V925
Genes (24): NUDT17, THEM4, WDR11, RAB5B, MAN2C1, AKAP12, RIC8B, FLOT2, ANTXR2, ASB8, RNF41, MTMR12, SFR1, PARP6, KBTBD3, RRAGD, ITPR2, IL2RB, HENMT1, ZNF700, BCOR, CTSZ, SYMPK, SFRP2

Column: pcbi.1010761.s009.xlsx-Endo_GEMs-V926
Genes (25): RBM41, HIRA, SGPP1, TCHP, AREG, ASXL1, PLCXD1, AKAP8L, KLF10, ATP13A3, ASPN, DRC8, ZCCHC10, HIC2, TAF13, CTSK, RAB3GAP1, ABAT, FEZ1, GIMAP5, PIK3C2A, ULK4, PTCD3, ZAP70, SLC30A4

Column: pcbi.1010761.s009.xlsx-Endo_GEMs-V927
Genes (26): TRRAP, NPEPPS, MPRIP, GPATCH1, ASAH1, CNOT10, ANKRD36, NBAS, FBXW7, VWA1, ABCC1, FEM1C, AFAP1L2, ABCG1, INO80D, BCL11A, SACM1L, SOX9, RNF214, ATF3, TBK1, METTL4, ETV7, DNAJA4, ARRB1, BKGD

Column: pcbi.1010761.s009.xlsx-Endo_GEMs-V928
Genes (25): NFX1, KIAA1328, CPNE5, NSMAF, RUFY1, SRD5A3, XIAP, CACUL1, TMCC1, FAM76A, PAEP, SLC6A6, CSTF2T, CMC1, CREB1, COG3, BTG2, DIAPH2, SMPDL3A, ERO1A, DPF3, ST6GAL1, ZNF124, EEIG2, CRTC3

Column: pcbi.1010761.s009.xlsx-Endo_GEMs-V929
Genes (26): CTBP2, BMPR2, ZNF440, BLTP1, KLK10, ZNF626, CPSF2, MAN2A1, MYD88, MT1H, PPP1R3F, SAMD4B, CIPC, ZDHHC7, ACCS, FBXO42, ABRAXAS1, UBXN2A, AGO3, PPP1R12C, PDE4A, NCBP3, SLC1A7, ITGA2, DXO, C1orf162

Column: pcbi.1010761.s009.xlsx-Endo_GEMs-V930
Genes (26): IKZF2, PPTC7, BTG1, ADNP, ZBTB37, RPS6KA4, ARRDC3, ZNF589, CAPN7, MMP7, KRABD2, IGFBP2, BNC2, SLC25A53, MBD2, AIF1, GPAT3, KIAA0040, TCOF1, RAD9A, LAMP5, PDGFA, ATOSB, RAD51B, NCF4, ZCCHC10

Column: pcbi.1010761.s009.xlsx-Endo_GEMs-V931
Genes (26): LRBA, ANKRD27, DUSP22, ZNF445, MVD, SORT1, LRP2BP, TSC1, COQ7, HDAC9, MIGA1, AMMECR1, RAD54L2, ABAT, SPATA33, RFX3, TMEM167B, EDRF1, ZNF875, APOL3, ELMO1, ATG7, DISC1, ZBTB37, MIS18BP1, CARF

Column: pcbi.1010761.s009.xlsx-Endo_GEMs-V932
Genes (24): C20orf204, INTS1, SLMAP, MBD6, MTMR1, PARP8, CDH11, ZNF562, LRRC69, THAP6, SYT15, HELLS, DNAJC10, USP12, BMF, LCAT, RASA2, B3GAT2, SPATA20, SETD2, TGFBRAP1, GPR82, LAG3, PTER

Column: pcbi.1010761.s009.xlsx-Endo_GEMs-V933
Genes (26): FAXDC2, MAP3K14, KRT6B, RFX2, DENND3, PDGFRB, RFX1, CCDC57, SEC24C, UFL1, PRKCQ, SSX2IP, PIF1, TRMT1, GATAD2A, JHY, ACAP3, TTYH3, DDI2, ZNF518A, EMILIN2, SLC36A4, IFT38, AKAP8L, PGAP3, NCOA3

Column: pcbi.1010761.s009.xlsx-Endo_GEMs-V934
Genes (23): CHN1, ENC1, CUL4B, ACADSB, SLC4A7, OTULIN, CORO7, ZNF568, SYNE3, MAFB, ZNF747, IST1, CAPN15, ZDHHC20, STXBP3, FICD, MYO15B, SAMD10, CLEC14A, STIM1, GAS7, PIP4P2, CCNY

Column: pcbi.1010761.s009.xlsx-Endo_GEMs-V935
Genes (27): ZNF544, LY6K, XPA, AP3M1, ARHGAP19, ARHGAP1, PGPEP1, LTB4R, PAQR7, TMEM106A, PHKA2, OSTM1, GRAMD1B, TMCO6, ETNK1, KIFC2, CMKLR1, MTHFSD, ADM5, MAP2K6, MX2, MRNIP, ZNF726, METTL8, ZNF347, PRKACA, NEIL1

Column: pcbi.1010761.s009.xlsx-Endo_GEMs-V936
Genes (26): RASA2, PRMT7, ZNF799, CDC42EP4, CDC14A, FOXK2, MYO7A, HSH2D, FOXP3, HUS1, MAP1B, IRAK1, ZNF778, KLF5, HAGHL, PNPLA8, CDK1, CTSL, HENMT1, PUM1, CNOT9, ZFYVE26, AOPEP, PARP12, PAQR7, TMEM131L

Column: pcbi.1010761.s009.xlsx-Endo_GEMs-V937
Genes (24): HINFP, ZNF83, TFDP2, PLCG2, TNFRSF10A, ZNF773, UNC13D, ZNG1B, SEC16A, PPP4R3B, CXCL11, MAN2B1, TTPAL, STXBP5, SSH1, UBR3, UBE2W, MR1, PAXBP1, SRGAP2, PAQR7, ACYP2, STAU2, RFXAP

Column: pcbi.1010761.s009.xlsx-Endo_GEMs-V938
Genes (26): RCBTB2, R3HDM1, VPS37B, GSTP1, MPEG1, TCN2, CMC1, MYSM1, PPP3R1, CD69, ZNF417, ZNF287, BATF, MLXIP, PHF3, TATDN2, ATP10D, ZBTB26, FOXK2, JADE2, ZNF764, NUP153, RBMXL1, RBM15, PRKAA1, NINJ2

Column: pcbi.1010761.s009.xlsx-Endo_GEMs-V939
Genes (25): RIN2, ANKRD52, BLTP3B, CHD7, RBMXL1, MYEF2, PDLIM4, PRKACB, ZNF275, GAB3, CFB, ZMAT1, RAD17, MCRIP2, MED15, VWA1, ZNF227, GNPAT, CBLB, ZNF792, CACNB1, MMP17, ZNF320, PWWP2A, RASA1

Column: pcbi.1010761.s009.xlsx-Endo_GEMs-V940
Genes (26): CUL4B, PDS5A, PDP1, KLHL20, ATG14, GATAD1, HILPDA, NOMO1, HTT, SULT1A3, HELB, SBF1, RSKR, GGT5, IKBKB, S100A11, ANTXR2, PIGB, SLC26A2, GPAT3, RBM41, SFT2D2, UNC13D, DGKE, NINJ2, HYCC1

Column: pcbi.1010761.s009.xlsx-Endo_GEMs-V941
Genes (26): CCDC144A, TUBA1A, C9orf72, LIG4, TANGO2, MIGA1, HUWE1, OTUD1, SESN2, XPO4, PRXL2A, CRLF3, FICD, ZBTB43, EXOSC6, RNF6, RHOBTB3, KBTBD7, SLC8B1, SAMD4B, ST8SIA1, NOP9, XPC, ZNF276, ANO9, RLF

Column: pcbi.1010761.s009.xlsx-Endo_GEMs-V942
Genes (28): LTF, ZNF808, DBT, ZSCAN26, TDRD9, MTERF1, MRE11, C12orf76, PANK4, ZNF624, ZNF518B, DNMT3A, MYO5A, ATP1B1, UCN, LMTK1, AREL1, SIN3B, BCL9L, MED17, PDS5B, RAB5B, FKRP, RCN3, PSME4, F2R, THAP12, TBCD

Column: pcbi.1010761.s009.xlsx-Endo_GEMs-V943
Genes (25): ZNF160, CNOT9, ZNF548, SMARCD3, TSC1, PPP1R35, UBXN7, NAIF1, ZNF792, CAV1, UBAP1L, PLPPR2, ZNF136, SEC24D, MDFIC, LARP4B, ARMCX4, CLSTN3, SPAST, AP1G1, NOL10, SMNDC1, AP1S3, SRGN, SIT1

Column: pcbi.1010761.s009.xlsx-Endo_GEMs-V944
Genes (26): OPN3, UVSSA, BICC1, JAK3, SERPINB9, SPATA33, CYB561D1, ZFP14, CDK12, EMCN, CXCL12, RP9, WDFY2, ABCG1, PMS1, ERCC5, IRF9, PRKAR2A, KLHL20, BKGD, RFNG, AKAP11, ELMOD3, LYRM7, SLC39A10, FAM13A

Column: pcbi.1010761.s009.xlsx-Endo_GEMs-V945
Genes (29): SRGAP2C, PDGFA, RNF111, FBXW11, DRC8, SYNE2, SPRR2D, CNOT6, CSNK1G3, SEMA3B, EXOG, AP4S1, EED, SIN3A, TOB2, GOLGA8B, MAU2, KPNA2, UPP1, ZSCAN26, TBC1D14, BLTP2, RBM27, COL1A1, STRADA, CALCOCO1, KLRF1, SCN9A, EML3

Column: pcbi.1010761.s009.xlsx-Endo_GEMs-V946
Genes (24): VCL, CEP57, H2AC6, NXPE3, H1-4, GPANK1, IRAK2, OSGIN2, SPHK2, NFIL3, ZBTB34, PITPNM1, MLLT10, HELZ, MFSD11, STK38L, LDLRAD4, PAFAH2, RIF1, MAP2K7, CKB, NEK9, PMCH, MAST4

Column: pcbi.1010761.s009.xlsx-Endo_GEMs-V947
Genes (28): ZMYM3, KBTBD3, CWF19L1, STARD9, UBR1, ANKRD36B, FBXL4, LYRM7, HEATR5B, ZNF776, MCM7, C19orf33, MIGA1, ELK4, ZNF227, PIK3C2A, SOX9, B3GNT2, SETD1A, PLCXD1, MEGF9, H1-0, NKAPD1, ZNF816, TLE3, ARID3A, CRYAB, EIF3C

Column: pcbi.1010761.s009.xlsx-Endo_GEMs-V948
Genes (27): CEP126, ARSD, LINS1, CEP135, STRIP1, IVNS1ABP, TENT2, TRIQK, YJEFN3, FOXO4, ZNHIT6, SYMPK, SNCG, ENPP4, ZNF398, KLF9, NBAS, GOLGA8A, SETD6, TBC1D31, FANCA, ZNF75D, AKAP17A, TRUB1, GOLM2, GRN, ZFAT

Column: pcbi.1010761.s009.xlsx-Endo_GEMs-V949
Genes (24): SH2B1, EXOC8, GIMAP5, VCPKMT, JMJD6, DUSP4, PAQR8, COX18, ARHGAP17, ZBTB24, CYP2R1, CCDC57, PATZ1, ZMYM3, KCNMB3, N4BP3, MXI1, USP38, SLC27A3, VPS13C, MRNIP, RBM12, PARP8, SLC8B1
